Paper: PMC7518701
Source: Rummagene, which extracts columns of genes from supplementary tables. Genes are given as human symbols even where the study used another organism, and not in the table's order.

Column: KEPI_15_1748916.nxml--Symbol
Caption: and 43 CeD epithelial-DMPs, 8 were common (representation factor = 17.7, p < 1.5e-08) (**Table 6**)  IBD DMPs previously identified to be differentially methylated in both CeD duodenal epithelia and immune fractionsHLA-DPA1STAT1TAP1HLA-DPB1PREPNLRC5HLA-DMAFRMD6RNU5 F-1GRAMD2BSKIATP11AMAP7D1GNG7S100A5BCL11APDZD3APBB1IPDNAJC1VGLL4LINC01132MIR4708SPAG1TMEM135SMAD7NOSTRINPPCDCMIR141NGEFTEX29ZBTB44CEP85ANK3LIMCH1GUCA1ARDH10NKX2-3VTI1A
Genes (52): AFF3 ARL14 ASPG ATP9A ATXN7L1 BST2 CANT1 CIITA CLDN4 CLHC1 CUX1 CYP2E1 DACT2 DRD3 DYSF ELL EPHB3 FAAP20 FOXP4 GNL3 HLA-B HLA-C HLA-DPA1 HMGCS2 HOXA10 HOXD8 IARS2 KASH5 LGALS3 LRRC47 LTBP3 MUC4 PARP9 PHACTR1 PLA2G2A PSMD1 RPS6KA2 SBNO2 SFT2D3 SHH SHTN1 SLC45A4 SLCO3A1 STAT1 SVIL THBS1 TMEM232 TPM1 TRIM5 TRIM69 VILL ZNF467

Column: KEPI_15_1748916.nxml--Nearest_gene
Genes (34): ANK3 APBB1IP ATP11A BCL11A CEP85 DNAJC1 FRMD6 GNG7 GRAMD2B GUCA1A HLA-DMA HLA-DPA1 HLA-DPB1 LIMCH1 MAP7D1 NGEF NHERF4 NKX2-3 NLRC5 NOSTRIN PPCDC PREP RDH10 S100A5 SKI SMAD7 SPAG1 STAT1 TAP1 TEX29 TMEM135 VGLL4 VTI1A ZBTB44
